Source: Rummagene, which extracts columns of genes from supplementary tables. Genes are given as human symbols even where the study used another organism, and not in the table's order.

Genes (5): CXCR3, CR2, CXCL9, FCER2, CD4
Column: mmc1.pdf-6-Antibodies; mmc5.pdf-40-Antibodies

Genes (1746): GPRC5B, ZFAND5, PDLIM2, RIN2, GRPEL1, TMEM233, IDH2, MGLL, LPCAT4, PML, IFI16, RACK1, DEPP1, MYL9, CCDC3, RNF213, CDKN1A, PDK4, TSPAN14, H4C3, ITPR1, ATP5MK, NOTCH1, APCDD1, ARHGEF7, MARCKSL1, CPM, IFIT1, MAP1B, ARRDC3, IFI44L, TPM3, MYDGF, ASS1, MYLIP, UACA, GLRX5, CXCL12, MSRB3, SLC38A1, ZFYVE21, TSC22D3, C11orf96, TRIM56, TSPAN2, TCF4, SDF4, IFI35, PHF11, SEC11C, SOCS2, MPZL2, CTNNBIP1, IFIT3, SLC3A2, INSR, ACVRL1, CREM, SSR2, MYC, BEX3, ELK3, YWHAH, UXS1, RTN3, BCL3, AMD1, NUFIP2, TEK, MCL1, ID1, CCNL1, ITM2B, PSIP1, DBNL, NOL4L, CD276, GNAI3, CTSZ, HECW2, GLG1, TAP2, TLL1, DARS1, PTPRM, GNAI1, RAB31, ITGA9, HEXIM1, COL4A2, FBLN2, MGST2, GOLGA4, FLNB, MANF, RNASE1, PIEZO2, KLF3, METTL9, DUT, CEBPD, FOXC1, COPE, SBNO2, ITPR2, TIMP3, ACTG1, HLA-DQA2, HSPD1, GNAS, NCKAP1, HLA-B, TSPO, KLF9, PPP1R15A, SCAND1, NECTIN2, PSMB9, LTBP2, NOP10, CNPY2, HSPA5, WTAP, ENO1, INTS6, FGF2, CD109, RASSF2, MAZ, EIF2B2, KCNE3, S100A4, CXCL10, NFKBIZ, BLOC1S1, DGKZ, MCF2L, ENTPD1, PDE4B, DYSF, CSRNP1, HAPSTR1, PTOV1, CDC42EP5, PSMB6, PIM3, GABRD, MZT2A, MX2, MET, FNBP1, NQO1, APOL3, SLC2A3, OSTC, WASF2, LIMCH1, CREB3L2, SEC62, FADS3, CNN3, MYO1C, MAT2A, UBE2L6, MMRN2, TTC28, FOSL2, BST2, PDE2A, SP100, ATF4, EVA1C, PLPP1, LTBP3, UBE2D3, LRG1, PPP1CA, CCDC88A, GABARAPL1, NDUFS7, FKBP10, STC2, CLIC1, CLEC3B, MAPRE2, CAVIN2, GBP4, CD40, PCMTD1, FJX1, NMI, SHANK3, IFIT2, APOD, HNRNPA1, PREX1, MAP1LC3B, ITIH5, ARL5B, FABP5, SH3GLB1, FLNA, RGS5, PPP1R18, GFOD1, KBTBD2, ADD1, NFAT5, PTMA, UGCG, ITPKB, ELOB, VIM, INPP5K, CRIP1, NT5C3A, BAX, RNF5, BMPR2, TSPAN7, CHST15, HLA-DPB1, NID1, ABRACL, BTG2, ARCN1, EPAS1, PLLP, BMX, C7, NUCB1, NAA38, PPFIBP1, ATP6V0B, LAMTOR2, PET100, MYL12A, SPRY4, EIF4G3, PCDH17, NFE2L2, RNF145, SELE, CCNI, SCARB1, EPSTI1, CYYR1, PLS3, PSMA2, GAS2L1, KIAA1671, CHD7, ESAM, PDE8A, HEG1, FAM89A, CSDE1, NICOL1, WARS1, TAGLN2, AIF1L, PSMD8, COX7A2, VASH1, NAMPT, CYP1B1, STAT1, CBLB, ANGPTL2, HAPLN3, NDUFS5, TNS2, GBP5, PELI1, PKM, LY6H, ITGB1, NXN, DDX21, UQCRH, TBC1D1, REV3L, BEX4, RASAL2, TM9SF2, NOSTRIN, COPS9, MGAT1, PCBP2, DENND11, PXDN, TPI1, IFNGR1, EEF2, APOLD1, CFLAR, KIAA1217, LOX, RASA4, SNX3, CARD16, TIE1, MPZL1, PPP2R5A, PLXDC2, TNFRSF4, LAPTM5, PRXL2A, MSN, FRYL, TMSB4X, GOLM1, ADAM10, GSTO1, PPP1CB, COX5B, RRBP1, CTTNBP2NL, IFI27L2, UBL5, ITGA2, CASKIN2, PAPSS1, SHFL, RGCC, ST6GAL1, RBBP6, VPS13A, KCNJ2, MPG, RCN2, COL15A1, MBNL1, IL1R1, ADIRF, ANXA2, SKIL, C1orf21, CFAP20, HSPG2, EFNB2, RIGI, FMNL3, LMCD1, PRRC2B, FNIP2, IFNGR2, ACKR1, ADARB1, CXCL8, TMEM14A, CD59, CDK2AP2, LTA4H, LOXL2, EIF4EBP1, HMGN1, DNAJC1, SLC4A7, IFITM1, DIXDC1, PHLDB2, WNK1, ITPRIP, RORA, SYNGR2, GJA4, CEMIP2, TNFRSF10B, SLC40A1, TXNL1, RND3, ZNF267, CCL2, DUSP6, FTL, DYNLT1, PKIG, GBP2, WWTR1, EDNRB, PFN1, DUSP1, CTSC, BAZ1A, NPTN, EPHB4, FAM171A1, NUDT14, GMFG, ATP5PO, RESF1, GGT5, NFKB2, BCL6B, SHISA5, PGF, NCOA3, ARL5A, SDF2L1, EFEMP1, PPM1F, LAPTM4B, CDH13, ZBTB38, MYH9, CORO1C, ENPP2, CSGALNACT1, LMO2, MECOM, YWHAB, PIK3C2B, EDIL3, LITAF, BZW2, SERTAD1, CBX3, ADAM15, ETS1, GLUD1, HMGB1, TUBA1B, CD81, HMOX2, TNFRSF1A, CD2AP, SOS1, FBLIM1, PLAC9, SOX18, GPX1, RBM8A, GIMAP8, NOTCH4, ANXA3, BBLN, PRMT2, NES, PTP4A3, SRGN, VSIR, PDIA5, MANSC1, SNRPD1, RAPGEF4, ATP5F1A, MVP, CD9, CHMP5, CNKSR3, ELOVL7, CTNNB1, LRP6, HLX, NAA10, SVIP, ADAMTSL2, CAV2, FABP4, PGAM1, CYB561, DGKD, COL3A1, GBP1, BCL10, SPARCL1, GBP3, SERINC1, OCIAD2, COMMD2, PHLDA1, HMBOX1, ATP11C, RCAN2, TM4SF1, AHNAK, CSRP1, CMTM6, SCARB2, TPST2, NREP, G6PC3, CBX4, MDFIC, KRT18, ISG15, CLSTN1, FSCN1, CLEC14A, NRP1, PKN1, CTNNAL1, LTC4S, LTBP1, BTBD3, IRF2BP2, CARHSP1, RMND5A, COX5A, ERLEC1, SEMA3F, DSP, OAS1, ATF3, RFK, PPM1D, ALDH1A1, PPP1CC, LDHA, MAN1A1, CEP68, ATP5F1B, MGST3, OTUD4, GIMAP1, IL3RA, HES1, SNAI1, PLIN2, RALGAPA1, ACTB, GRAMD1A, DHRS3, PTGS2, GPR4, LGALS1, CIAO2B, MID1, ETS2, RBMS3, CX3CL1, ACKR3, RNF138, CST3, CCDC68, ZNF503, SOX13, EIF1, TLE5, RCAN1, VKORC1, LY6E, ADAMTS4, SAV1, EVA1B, IL6ST, CXCR4, MFGE8, PRNP, DUSP5, TCN2, HTRA1, THSD7A, WLS, TAP1, TSPAN13, STMN1, HNRNPF, ZNF521, COBLL1, STMP1, DEGS1, NR4A1, SYT11, ZFP36L1, AKR1C3, LAMA4, GNG11, RFTN1, MIF, NPR1, ESM1, ALPL, NUDT4, AFAP1L1, PNRC2, FCN3, HDAC1, PEPD, SEC14L1, ARPC4, EGR3, BTG3, ZFP36L2, RSAD2, ATP5MJ, COX17, CPE, CMTM3, RALGDS, ALDH2, OAZ1, SERPINE1, MEF2D, PHLDB1, CLEC2B, SLC12A2, PLAU, EXOC3L2, CD200, TGOLN2, BID, TPM1, CHMP4B, SAT1, LXN, SOX7, SRP72, NFIA, CAPNS1, GFUS, MYO1B, JUP, MMP14, PSMA7, CNIH4, TSPAN6, SORBS2, PERP, SNCG, SESTD1, RNASEK, H2AJ, CD63, PLEKHG1, GRK5, SUN2, IL18BP, ADM5, HSD17B11, HSP90AA1, HSBP1, MAP4K4, EEA1, TMEM70, CHST1, SLCO2A1, CCNY, DCHS1, ORAI2, CDC42EP3, VASP, ISG20, NDUFB2, OAS3, AURKAIP1, HSPB8, DGKH, TEX264, GNS, JCAD, ADAMTS7, SWAP70, SELENOP, PMAIP1, HCLS1, OAZ2, CCN2, CDKN1C, ABCG2, TBCA, CNOT6L, RALA, HLA-F, ATP1B3, C8orf33, RCN1, CD58, TCIM, NUPR1, EXOC6, SLC25A25, MYLK, DOC2B, DBN1, GNG5, EMP1, SLC25A4, SYNE2, SFT2D2, SLC41A3, BCAP29, COX7B, CXCL3, RALGAPA2, MYL6, IFITM2, SRM, PDGFA, S100A10, RAMP3, SNX5, HLA-DRA, CHST12, PSMB8, ZC3HAV1, TGFB1, ANXA6, MIB1, PROCR, TMEM47, SAMD9, RGS3, GRPEL2, ANAPC11, CEBPB, CSF2RB, ADAMTS9, TSPAN18, LDHB, PTPN12, ATOX1, CHD3, LAMB1, NAV1, LYSMD2, PLAT, TACR1, BTN3A2, TGFB1I1, MCRIP1, PLK2, NNMT, CDC42EP1, LIMA1, STAB1, NCOA7, TUBA1A, JAG1, KDELR2, VWA1, KIFC3, PLOD1, ATP5MG, APP, EPB41L3, DBI, COL18A1, DNAJA1, TCEAL9, ZNF428, FIBP, CNIH1, LUZP1, PDGFB, ARL6IP5, MZT2B, FRMD8, SLC1A5, ADAMTS1, MAGI1, HEBP2, HNRNPC, PMEPA1, TMEM43, COL21A1, NDST1, HLA-DQB1, SEMA6A, TFPI, PPP1R15B, C12orf57, PALMD, SEMA6B, PGLS, VCL, MEOX2, CXCL11, LRRC32, MYOF, COL6A2, PSME1, ADAMTS6, KCNN3, DOCK6, SEM1, DGKE, FAAP20, TJP1, DLL4, KIF5B, ABHD17A, FOSL1, FZD4, XBP1, ICAM2, STK38L, ARL15, RYBP, EEF1G, NUDCD1, CYB5A, SYNE1, YBX3, CD34, EIF2AK4, JUND, SPAG9, REEP3, HLA-DRB1, LHX6, TXNIP, SELENOM, PLAUR, MYADM, PLCB4, PPIB, TSHZ2, HMGN3, UBA52, TMEM245, RAB13, CMPK2, EDN1, PCSK5, PHC2, BIRC3, TAX1BP3, CTSS, ERGIC1, ADGRA2, SERPINH1, SMAGP, TXNDC17, ASPH, LBH, CYTL1, APLP2, PPP3CA, GLUL, MAP4, IL33, GADD45A, PRMT1, MIDN, RNF7, PLSCR4, EIF2S2, PCDH12, YPEL5, DPYSL3, REST, SFPQ, MGP, ARID5B, RAB27A, SLC6A6, SRSF7, DSTN, SVIL, PLSCR1, UBE2J1, CITED2, ARPC2, GAS6, PLPP3, ARHGDIB, SEMA3G, EEF1B2, IQSEC1, OLFM1, GALNT1, TMSB10, CNTNAP3B, HLA-DMB, AGRN, ZNF532, GARRE1, SSR3, RRAS, RASGRF2, ITGA5, CHIC2, AAK1, PPIC, TRIB1, XRN1, TES, TCF7L1, CXCL9, KPNB1, YWHAQ, TYMP, SLC44A2, PEBP1, TCEAL8, GSTK1, CD320, SERPING1, DOCK1, LDB2, LPCAT2, CCDC69, IRF1, NIBAN1, TIPARP, PLXNA2, SPTBN1, KCTD12, HYAL2, ZEB1, IL32, TNFRSF14, CLDN15, DDX3X, IFI27, ATP5PF, ODC1, VEGFC, DYNLT3, EIF2AK2, PTPRG, NDUFAB1, PRXL2C, ZNF385D, TMTC1, HSPH1, CLEC1A, FBN1, RHOB, LAP3, PGRMC2, RAB3C, PARK7, ARHGAP18, IGFBP4, DHRS7B, TRIB2, WDR1, TMED9, PALD1, NRP2, KANK3, CD74, APOL6, CHCHD2, CMIP, CLIC2, NOLC1, RPGR, TGM2, STRN4, ANXA4, MATN2, PREX2, IGF2, LAMP1, FOXO1, CDC42BPA, STT3B, WSB1, HES4, AKAP13, MKNK2, MALL, NEDD8, FILIP1, GPIHBP1, SPRY1, PSMA3, JAK1, PPP1R14A, PPP1R10, RASSF9, ENG, TMED10, PSMD14, PINK1, KLF7, BACE2, NDFIP1, COL4A1, NFE2L1, INPP1, ENY2, KLF6, GNAQ, MAP3K8, TMX4, F2RL3, TOMM5, PDLIM3, BTF3, EVL, MPRIP, MAGED2, IER5, CD93, ABL2, LDLR, ANKRD11, PARP9, GIMAP4, HSPA12B, BAG3, GNG2, SELENOS, TOP1, TMEM100, DOCK4, SLC39A10, RAPGEF2, TUSC3, MYH10, COTL1, CRYBG3, HLA-E, MYO6, TSPAN12, H2AZ1, FRMD4A, FXYD6, SELENOH, FKBP1A, SELENOW, RTN4, SNX9, SMOX, SERBP1, HSPA2, FDFT1, PRKAR1A, ATP5PD, NDUFB11, TMEM150C, EFHD2, MAPK3, SNF8, PFKP, RGL1, MAFF, NDUFA11, EEF1A1, PKP4, EFCAB14, G3BP1, MYCT1, TNFRSF1B, TM6SF1, PDLIM1, CFH, AFDN, MEF2C, C1orf122, ASAP1, TACC1, ARAP3, SPATS2L, ADGRG6, DDIT4, TP53I11, CRTAC1, IER2, SLC27A3, ARPC5, B2M, VPS13C, IER3, B4GALT1, YES1, SH3BGRL3, TMOD2, FLT4, SERPINB1, SULF2, FURIN, GNG12, CFL1, HIPK2, MYRIP, OSMR, EPB41L4A, FGFR1, IFI6, MMRN1, RNF19B, ARHGEF12, HDAC7, REL, RAMP2, CNDP2, CALCRL, ECSCR, TMEM50A, MAST4, TSPAN15, OLFML2A, KLF2, DNAJB4, COX7A1, ST8SIA4, NET1, ORAI1, GLS, HLA-C, S100A16, BHLHE40, MLKL, GRINA, ANXA1, RELL1, PLAAT4, FTH1, TOMM7, CYSTM1, SP110, SOD2, CCSER2, ATP5F1C, TOX2, TBCD, FILIP1L, PHACTR2, TWF2, CALU, PKN3, CDC50A, CIMAP1B, GADD45B, CYCS, PDLIM5, ATP5F1D, PNPLA2, SELENOK, COL8A1, RBPMS, EHD4, GADD45GIP1, STX12, UGP2, SHE, GALNT18, ADGRF5, MYO1E, RALB, PNP, WWP1, SLC29A1, CFI, GATA2, LGALS9, PLP2, KDM6B, LEPR, PTPN14, IGF2R, PODXL, LIFR, RNF19A, APBB2, KLHL5, OST4, EFNA1, CTSH, NME4, FOXP1, SRSF9, DLL1, ATP6AP2, OPTN, ARHGAP29, TIMP2, INHBB, LY96, H3-3A, PTGDS, CD99, IL6, ITSN2, BRI3, MCAM, UBTD1, NRN1, UQCR11, ADD3, MCTP1, MLXIP, ARPC3, UBE2S, ATP5IF1, DTX3L, PTPRE, RSL24D1, MEIS2, ERAP2, H2AZ2, ITGA8, TXN, CTNND1, CAV1, SOCS3, NUCKS1, PITPNC1, GABARAP, RAPGEF3, PNRC1, HDGFL3, XAF1, CTSD, AGPAT1, CTSO, KMT2E, IER5L, LIMS2, HEY1, ILF2, NR4A2, RAN, PLVAP, F8, RBP7, ZC3H12A, NDUFS6, NRIP1, FGD6, ICAM4, SNRPG, PFKFB3, DNASE1L3, ATP5MF, ENDOD1, ITM2A, ABI3, LRATD1, C1R, HLA-A, NBL1, ASAP2, ACE, ATP11A, CKLF, SHC1, HSP90B1, ID2, CLDN5, NOVA2, CCDC85B, FZD6, RNF144B, PTMS, NANS, ATP1A1, ATOSA, DAAM1, TCF7L2, NFKB1, ALDH9A1, C1orf54, SYNPO, ITPRID2, SMAD1, JAM2, TMEM204, PCDH1, C21orf91, FEZ2, CISD1, GABARAPL2, SSBP3, ASRGL1, DAPK3, DIPK2B, PRSS23, CDA, CLU, NEURL1B, ACTN4, PDLIM4, EMC8, IVNS1ABP, ELOC, SPG7, TMEM88, NPC2, TRA2B, RAPGEF5, DRAP1, TNFRSF10D, IGFBP7, MAGED1, ARGLU1, ROBO4, FHL3, CDH5, ARL2BP, IFIH1, PLCG2, TNIP1, SAMD9L, ACTN1, SH2B3, NUB1, ZNF281, AOPEP, EGFL7, BGN, ADM, APLNR, GIPC2, CNN2, IGFBP3, THBD, ENSA, TTYH3, AHR, SMARCA2, MACF1, STC1, EIF3I, COQ10B, CYBA, PON2, ATP2A3, CD55, SAMHD1, SYNJ2, NINJ1, KNOP1, IGFBP2, SLFN5, MLEC, POLE4, PECAM1, TRIR, VCAN, CPXM2, CAVIN3, ADGRG1, IRF2, HERPUD1, RBCK1, KLF4, SOX17, TMBIM1, APOL1, CD47, IGFBP5, ANGPT2, IQGAP1, CAPZA2, IRF7, RSL1D1, MX1, ATP5ME, CXCL2, VCAM1, UBD, DHRS7, SPTLC2, HOMER3, TM4SF18, LAYN, CYTH1, LPP, NPEPPS, TPD52L1, TNFAIP3, ECE1, GJA5, ZFHX3, LIMS1, DAP, LPAR6, TLN1, TGFBR3, SMTN, NHERF2, AQP1, SEC61G, NID2, HHEX, CALR, RANBP1, GRB10, CCN1, TSC22D1, FLT1, TMEM255B, DLC1, RHOU, RTRAF, TPP1, PPP2R5E, VOPP1, CHD1, PGM2L1, PTTG1IP, ILK, ZFAND2A, AGTRAP, DDX3Y, UPP1, KLF10, OAF, DNMT1, AP2S1, LMNA, SDCBP, RAPH1, ARHGAP17, PMVK, ARMCX3, RND1, SEC13, EPHA4, A2M, PMP22, PRDX5, LRRFIP1, SNRK, PSAP, SLC43A3, TMEM184B, THY1, PRELID1, PTPRB, NDRG1, ARL6IP1, AKAP12, LYST, YPEL2, FBLN5, GASK1B, TAGLN, SLC38A2, RASGRP3, FAM107A, PLCB1, ELF1, CLIC4, MACROH2A1, SMS, ERC1, BZW1, ATP6AP1, TUBA1C, DUSP23, CSRP2, CAVIN1, ANO6, HIF1A, NEBL, CA2, CSTB, DDX60L, LEPROTL1, CCND1, PRKD2, TRAPPC2L, H3-3B, PLA1A, TPT1, TMEM109, RSU1, OSBPL1A, TMT1A, PSMA6, IMPDH2, CRIP2, HMGN2, PLCXD3, PARVA, PPIA, TIPE1, PPP1R14B, H2AX, LYN, RFLNB, MMP28, EFNB1, TMEM179B, DST, GAPDH, SGK1, ZNFX1, EMP2, CALM1, HSPA8, S1PR1, RHOC, IFI44, HLA-DRB5, PTPRK, PRCP, NDUFB7, COLGALT1, ZBTB20, PDIA3, REX1BD, NTPCR, RARG, ITPRIPL2, TRIM22, LTBP4, UFM1, S100A13, FKBP5, DICER1, JAM3, SEC61B, CNP, NME1, SIPA1L2, CTSB, ATP5F1E, PABPC1, ARHGAP4, MYO10, SURF4, SOX4, ADGRL2, CCL23, BTNL9, R3HDM4, HOXD9, DNAJB9, MICOS10, HLA-DQA1, DAB2, IL13RA1, FDPS, PDCD4, NFIB, JMJD1C, ACTR3, CSF3, PDIA4, SPHK1, HIPK3, IFNAR2, ARID5A, PRDM1, STAT6, UBALD2, UTRN, ATP5PB, EPS8, SELP, NBDY, GNB2, RDX, TUBB, CSNK1E, C2CD4B, TIFA, HBEGF, CDK2AP1, ZYX, ITPKC, PIK3R3, OAS2, ITGA6, CYB5R3, GYPC, LRP5, STOM, ARPC5L, HSPE1, OASL, ZBTB10, VDAC1, PLXND1, SH3BP5, ELN, PPDPF, GNB1, TNS1, NPM1, RILPL2, WDFY1, SQSTM1, ABLIM1, MSX1, MEOX1, DOCK9, TIMM13, NKTR, PLEKHO1, FRMD4B, PDGFD, CHORDC1, F11R, INSIG1, EML1, SCARF1, RSPO3, ATP5MC2, FUT8, FHOD1, NUAK1, UNC5B, SERPINE2, CFAP36, GPX4, COMT, LAMC1, HSPB1, JAG2, LSM4, BRD2, CD151, SSH1, GSN, ATP6V0C, HRAS, PDCL, TSC22D2, MXD4, CMTM8, VMP1, MDK, ANXA5, LRRC8A, ITGA1, HSP90AB1, TNFSF10, UQCRQ, HLA-DPA1, LGALS3, TESC, FGL2, PALLD, P4HB, FAM167B, METTL26, APLN, CTHRC1, ARL4A, PGM5, CPNE2, MARCKS, VAMP5, FNDC3B, SERF2, TMEM160, NFKBIA, GJA1, H1-10, ADGRL4, PBX1, TNFAIP2, TALDO1, HPCAL1, PEA15, ADIPOR2, GNB4, IPO11, PARP14, CCL14, F2R, SULF1, PSMB10, FKBP11, TUBB6, STIM2, KDR, GIMAP7, TRIOBP, FSTL1, ABCB1, PHIP, CD46, CRIM1, FYN, NEDD9, S100A6, RELB, FN1, NAPA, SH2D3C, SMC6, CRTAP, RGS16, SPTAN1, HLA-DMA, LRRC1, ARHGAP5, SH3BGRL2, CSNK1A1, LSM7, GPX3, TAPBP, ICAM1, RABGAP1, TXNL4A, UBC, FOXN3, SESN3, GOLGB1, EMP3, POMP, NME2, PSME2, HSD17B12, RNF114, GOLIM4, PLEKHA1, TPM4, ITGB4, FAM110D, FES, TMCC3, ZMIZ1, NOP53, SPNS2, AKR1B1, EXOC3L1, CCPG1, SNTB2, ATP5MC3, RAI14, VWF, NDUFA12, MMP2, MRTFB, TIMP1, GSDMD, NR2F2, ALDOA, POSTN, ASAH1, SPARC, AZIN1, NUTF2, FAM43A, PDIA6, CALD1, RAPGEF1, RUNX1T1, GNAI2, PPA1, KRTCAP2, ADAR, ATP13A3, SPRED1, INO80C, IFITM3, SERPINB6, NDUFC2, ARHGEF2, THBS1, TLK1, S100A11, SRP14, RHOJ
Column: mmc2.xlsx-Table_S10_A-gene

Genes (1460): PLAT, PFDN2, TMEM14B, ABCB1, PHB2, LMBRD1, ECI2, SUCLG2, PAM, NEU1, CMTM6, RALBP1, CDV3, MYH9, ADAM10, HLA-F, ATP5F1E, UPP1, LIMCH1, PICALM, C1orf115, GNG5, GNG12, TIMM13, CTHRC1, HSD17B11, NDUFC2, ST6GAL1, PTPN11, SPAG7, LIFR, LRRC8A, OSBPL1A, SPRY4, EIF4G3, PHF14, ITGA6, UBC, CEP112, CLIP1, BHLHE40, NPC2, GIMAP1, GUK1, SUMO3, NOTCH1, IFI35, FCHO2, LRRFIP2, NUB1, RNF13, SEC11A, PLSCR1, TGFB1, LMO2, SULF2, SEM1, GLTP, AKR1C3, CNKSR3, DDX3X, CREBRF, QKI, UBALD2, CCDC186, GRB10, WWTR1, TNFRSF1A, PNPLA2, SLC41A3, RAB4A, BACE2, RO60, SELENOM, TMEM123, LRRC8C, LGALS3, SPARC, SMAD1, COL6A2, SORBS2, HNRNPAB, CD47, LMBR1, BRD2, MRTFB, SHFL, RPAIN, ARID5A, HHEX, BCAP31, CCND3, GPR146, RSRP1, NUDT14, ZNF385D, RAB11A, COX17, SLC39A8, RDH11, PLEKHA1, HES1, UBE2D3, HSPE1, KLF7, RUNDC3B, TSPAN3, COA4, NAA10, ARHGEF12, VIM, PTPRG, KBTBD2, MSX1, KDM5A, GPBP1, ZNF428, DNASE1L3, ZFAND2A, SPRY1, FAM43A, PDIA4, ADCY4, NDUFA1, SPTAN1, TMEM204, NDUFS8, PET100, HLA-DQB1, ADGRG1, TPM4, CHSY1, VAPA, EIF3E, SETD5, MFSD2A, STAT1, CAVIN3, ADIRF, MBTPS1, SMARCA4, MZT2B, F2R, PDCD10, MYO1B, CXCL10, APPL1, ATP5MF, TCF25, CD40, CDC42BPB, PRXL2A, CD59, FCGRT, COL18A1, GSN, TM4SF1, USP22, SLC12A2, HNRNPA0, CFAP20, CPXM2, PLEC, FZD6, METTL9, PSME2, RCN2, TIE1, MEOX1, CCDC124, FOXC1, H4C3, EIF4A3, CLTC, RHOB, H2AJ, ITSN2, TSPAN13, MYCBP2, ARID5B, PPP1R15A, MECOM, RGCC, THBD, ACTN4, CARD16, CCNY, MIF, GNB4, PLP2, HSD17B12, GNG11, SLC30A1, OAS2, SAR1B, CALCRL, APOL1, ATF4, IVNS1ABP, LAPTM4A, EFNB2, PPP1CB, MAT2B, LIMA1, EDN1, EI24, VDAC3, SMCHD1, CXCL2, NREP, SELP, FAM13C, SELENOK, SLC6A6, TYMP, KLF4, CUTA, PRKCSH, HIF1A, GRN, GBP2, GBP4, ARL2BP, NDST1, WAC, NICOL1, MMRN1, TGFBR3, KIDINS220, CD55, FBL, PLXND1, CCN2, SKI, VAMP5, GALNT18, CDC50A, EPHB4, REEP3, CLDN5, TNIP1, CYBA, EPS8, CLCN3, OSBPL8, INHBB, ACP1, DLL4, FUS, MAPRE1, PMEPA1, EIF4A1, XBP1, PKN1, ITGB4, GPR4, IST1, HSPA4, EPC1, SAMHD1, C1R, TMEM167A, UQCRQ, NRN1, CSF2RB, PRPF6, CUX1, FNTA, PCDH17, ZBTB38, FRG1, PRNP, SNX9, BIRC3, PCGF2, SMARCA5, CYB5A, VPS51, TPM1, FLOT2, ETS2, FLT1, ARPC4, YBX3, PSMB10, TGM2, MMP2, SRSF6, APOL6, EIF1, NBR1, MYADM, COL4A2, HSBP1, RBM39, CSRP2, FEZ2, COL4A1, TGFBR2, EEF1B2, HEBP2, CTSS, SRSF2, PLA1A, UTRN, CHORDC1, LAP3, HLA-DQA1, CLIC2, ZFAND5, FLNA, UBE2J1, TTC1, PDLIM7, SCARF1, MCL1, RB1CC1, TRA2B, CARD19, TSPAN18, HADHA, CNIH1, PRDX2, TLN1, ZNF292, LY6E, CLU, ATP6AP1, QSOX1, COX6B1, MYL6, CTSH, MAGED2, TSPAN5, DYNLT1, ITPRIP, PERP, SH3BGRL3, HIPK3, SEC62, TOR1AIP2, TINAGL1, CCDC85B, C6orf62, HLA-A, SYNGR2, CDKN1C, DOCK9, NOLC1, PINK1, SOX7, PTP4A2, NEURL1B, ATP5F1B, CIB1, RBP1, PMP22, ATP5IF1, EIF4A2, LSM2, SLC1A5, MICOS13, ODC1, NOP53, MSN, SHISA5, TRIM56, ATP1A1, P4HB, EMP3, PHKB, MSRB3, ZC3HAV1, HEXIM1, DNAJB6, ITM2A, CEBPB, MYL9, IL13RA1, MYL12A, ERP29, PIM3, PIEZO1, CPEB4, EIF2S3, RBM3, NEDD9, DUSP1, CLINT1, RNF213, PDIA5, TAF1D, CPNE3, UQCR10, PSMA6, COMMD1, TSPAN12, RNF130, IFI16, ENY2, S100A13, ANXA1, NDUFA13, TES, GPCPD1, KLHL5, MX1, GTF2I, MPZL2, SHC1, SH3BP5, NOSTRIN, GLG1, FBXO7, ITGA5, TBC1D4, IGFBP4, DIAPH1, TMEM14C, SUPT4H1, OAS1, LUZP1, HLA-DRA, EFHD2, IER3, RTF1, EIF1B, PSMB8, ERICH1, ARL2, FOSL2, ANAPC5, SNTB2, HLA-DRB1, WASL, INSR, PHACTR2, UHMK1, IPO7, CAVIN2, DHX36, PPP3CA, STK25, PFKL, CTDSP1, ROBO4, PPP1R15B, LPP, TM9SF2, SPTBN1, SP100, CASP4, SWAP70, RND1, SRPRA, TRIOBP, PIGT, BMPR2, ENG, NCOA4, ERF, KDM6B, IFRD1, CSGALNACT1, TCIM, CHIC2, ANXA11, C2CD4B, PPP2R5A, TAGLN2, PDE2A, NFE2L1, METTL5, RACK1, OXA1L, RNF115, HYAL2, MAP1B, TNFSF10, BTG2, MYLK, GRAMD1A, DLC1, NDUFB10, ADI1, EEA1, JAG1, BTN3A2, ARHGEF15, ANKRD11, PML, ADAM15, VEGFC, ZFP36L1, AFAP1L1, SKIL, PDLIM5, HSPA9, UVRAG, OAF, ABCD4, RASGRP3, OXR1, COMMD7, IFNGR2, NONO, ARID4B, LGALS1, ECE1, AHSA1, TIAL1, TUBA1A, PSMF1, ITIH5, RIGI, SSR4, IFIT2, ABCG2, PRPSAP1, ADGRL2, PCDH12, NDUFC1, LAMP1, PPP4R2, AQP1, GOLIM4, IFT20, ADAMTS4, TSC22D1, SERPINE1, CMPK1, ATP5F1D, SKIC3, CD151, PELI1, PHF3, STXBP1, LMAN1, DCHS1, UBB, FAM120A, HBP1, EIF4E, LAMA5, ZYX, AK3, HEG1, GIMAP7, HLA-B, GLRX5, H2AX, DOCK4, SUMF2, DDB1, ATP5PB, ACSL3, SLC25A37, GNAI3, ARHGAP23, TMBIM1, TSPO, PHPT1, PDCD4, LEPR, PTOV1, S100A10, SLC39A10, ADM, TMEM179B, RAB21, ARF4, STC1, CLK1, LDHA, PPP2CA, ATP11A, C1orf21, CEBPD, PLPP1, FAM107A, MALL, ID3, CAST, TCF12, ENTPD1, COQ10B, EMP1, NFE2L2, GNAI2, SMARCA2, KPNA4, HERC5, SSBP4, USP34, DNAJB9, GCC2, SNCG, RPN2, RELA, UBE2B, GADD45GIP1, INTS6, ID2, SRSF3, BCL6B, KMT2E, PON2, APOL3, SPAG9, SMAD5, CHD1, MYO10, MDM4, RCN1, ACKR1, TMEM248, OCIAD2, KIF5B, DDX5, PUF60, TMSB10, REL, AKAP13, BCL3, HLA-DPA1, CA2, TXNIP, EIF3I, SH3BGRL2, MIDN, STARD4, CHMP4B, SAP18, RNF114, GRINA, EIF5, SP110, STT3B, CDC5L, MAOA, EFNA1, SEC14L1, CALD1, SLC44A2, MAT2A, UGCG, NNMT, JUND, CRIM1, SELENOW, XAF1, USP12, PSMB9, NCOA7, MPV17, CARHSP1, PNRC1, IL32, INPP1, SOS1, PHACTR4, PRKDC, SOX17, HTRA1, ETF1, TM4SF18, AP2B1, SIGIRR, TSC22D2, HM13, LIPA, MYLIP, RNF7, CALU, TAPBP, RSL24D1, ATP5MC2, IRF2BPL, PRCP, CPD, TIFA, ESD, CADPS2, FERMT2, CRK, ARPC1A, CAVIN1, RILPL2, S100A11, EPN1, APH1A, CEP68, ZMIZ1, RGS16, SLCO2B1, ITGA1, MGP, C11orf96, WTAP, PPP1R18, REST, LRATD1, IL3RA, CHMP5, NR4A1, TMEM245, SNX6, CXCL9, IFITM1, LAMB2, TM9SF3, ANGPT2, BAX, PIK3R3, IGFBP2, S100A4, NFAT5, SLK, SOD2, APCDD1, SPEN, NFKBIZ, H2AZ1, LTBP3, FSTL1, HNRNPF, AKR1A1, ADAR, ATP5MC3, NT5C3A, FOXN3, EPHX1, VWF, TMEM70, GLUD1, HLA-C, ISG20, NKTR, ARHGEF7, S100A6, IGFBP7, ENPP2, ASPH, TSNAX, HSP90AA1, ISCU, STUB1, AFF4, LHFPL6, TMCC3, MAFF, KPNA3, PRSS23, SPARCL1, RBCK1, EBPL, ERLEC1, SPOP, LITAF, PTTG1IP, MCTS1, PLK3, PDXK, TSPAN9, ATP5PF, RNF145, ANXA4, PKP4, BFAR, HLA-DRB5, AMD1, TRIP11, DNTTIP2, PTPN14, DUSP6, NDUFB3, LRRFIP1, ICAM1, PPM1F, WDR26, SFPQ, KPNB1, LAGE3, GARRE1, ATF3, CIMAP1B, DUSP23, DYNLL1, PARP1, OAS3, METAP2, CD200, TIA1, SLC38A2, UACA, FKBP10, HBEGF, BTG1, DDX60L, FBXW5, LGALS9, CCL23, SLC3A2, PNPLA8, TNFRSF14, CX3CL1, SEMA6B, FXYD6, DDAH2, RAI14, CFLAR, IL1R1, TLE5, NFKBIA, YWHAH, NCKAP1, FKBP3, PSENEN, JMJD1C, NBDY, FYN, EIF2AK2, TBCD, ACAP2, CXCL11, PKM, PECAM1, JAG2, MLEC, TOMM5, SELENOP, PLPP3, TFPI, OPTN, ADD1, PRDM1, PTPRM, MAP1LC3B, ARF6, EDNRB, SSH1, ANP32B, GNAS, SCARB1, ISG15, RAB5A, LRRC32, DGKH, EBF1, CAPNS1, LAMC1, TNFAIP3, STMN1, GIMAP6, WWP1, KLF10, NRP2, CCND1, PLSCR4, IER5L, CITED2, PFKP, KRAS, ID1, PIK3C2A, SPPL2A, OLA1, CEBPG, WSB1, CREB1, SERTAD1, CLSTN1, ZFAND6, PARVB, VCAM1, CRTAP, PSIP1, GSDMD, PSMD13, IL4R, CYTL1, NET1, ECSCR, COX14, SNAI1, AGRN, TNFRSF10D, EHD2, RBBP6, DHRS7, ARL5B, DNAJC3, MDK, SLC25A25, SERPINB1, NDRG1, PNISR, ABCG1, SOCS2, HSPH1, OTUB1, SMAGP, LPAR6, STOM, MPLKIP, VPS36, CSRP1, ISCA1, CFH, FAM32A, SNRPB, AHR, NID1, ANP32A, ESM1, PLAAT4, CCDC90B, TPM3, PPDPF, ELK3, BSG, GLS, TCN2, SAMM50, MAF1, CTSB, FNIP2, MCF2L, MAP3K13, GABARAPL1, HLA-DMB, LAMA4, RSAD2, KRTCAP2, NDUFB11, GTF3C6, CRBN, BIRC2, TPST2, IGFBP5, IFI27, CRIP2, NES, ATP5F1A, HAPLN3, POLE4, ARPC5L, UBD, PTPRK, TIMP1, HDLBP, TEK, RBP7, PREX2, TIMMDC1, EIF4G2, B2M, OLFM1, FAM171A1, GABARAP, EPSTI1, PSME1, DNAJC7, TBL1XR1, RASA4, GADD45A, SAV1, HSPD1, SLC39A1, CD164, IFI44L, FLI1, TOB2, MAP2K3, ADAMTS9, ARIH1, ASXL1, PKN2, IER5, MATN2, SMARCC2, FN1, LSR, TRIM22, SLC39A7, RTN3, PDK4, CDK2AP1, TMBIM4, APLP2, JAM2, YPEL2, SELENOS, ARRDC3, DDOST, CEMIP2, MAP3K8, FABP5, MPZL1, SHROOM4, ZNF22, ELOVL1, PLIN2, PRKD3, LMO4, SGK1, NOS3, GNS, MPRIP, ATP6AP2, SNAP23, CHD9, SOCS3, TUBA1C, TAOK1, IL33, CCL2, UBE2L6, ACTG1, ATP5PD, CTNNAL1, H3-3B, STIP1, OS9, IFI6, NIBAN2, COMT, ADM5, IFNAR1, FLNB, DNAJB4, SLC75A1, CREM, SURF4, NRDC, NENF, SPG7, MAST4, GPAA1, EMC10, ZNF267, CCL14, STARD7, ELOC, CD81, NME2, BCAM, TSPAN4, SMG1, SVIL, PARP14, ZBTB20, KANSL1, IRF1, GADD45B, ZKSCAN1, VGLL4, CHURC1, PDCD6IP, VEZT, EIF5B, HERPUD1, TNFRSF10B, SEMA6A, KLF2, CCN1, HECW2, MACROH2A1, A2M, CNN3, VWA1, NHP2, MX2, UBE2S, C5orf24, CSNK1D, RBM22, IER2, CHMP1B, LDLR, RALGDS, IDI1, EIF5A, ARPC1B, PSMA4, RNASEK, ABLIM1, MYO6, NARF, LIMS2, IFIT1, SERPINH1, ABL2, YWHAG, COPS9, NDUFB1, TNRC6B, HLA-DPB1, CALCOCO2, POSTN, TTC3, VCL, CHD2, IKBIP, PLEKHG1, TMEM147, NHERF2, DAAM1, MVP, ETS1, TXNL1, LARP1, PEPD, FBN1, SLFN5, DGUOK, NECTIN2, TOMM7, MAP2K2, ZNF280D, H1-10, PLCB1, FAM167B, SLC2A3, NTAN1, ZDHHC3, RGS3, CCDC25, PNP, PPA1, FOXP1, HSP90AB1, IL18BP, DDRGK1, SYNPO, FMNL3, YES1, LPCAT4, POLR3GL, TPD52L1, PCF11, HSPA8, MYDGF, ITGB1, ABI3, TMEM109, PPT1, TRIP12, MAP1LC3A, RAPGEF4, LYPLA1, MYC, ECHS1, UBE2H, GOLGA4, TOP1, ELF1, RCAN1, CDKN1A, CNPY2, PLEKHB2, CDA, ERP44, PTMS, DNAJA1, NXT1, NUAK1, PSMD12, MXD4, TRAPPC1, LEF1, ITGA2, TAP2, PNRC2, RAPGEF2, BAG3, SLC25A39, EGLN1, IFIT3, FAM3C, PPP1R10, ECH1, TSHZ2, GSTK1, APLNR, PDIA6, VAT1, SEMA3F, COMMD2, BECN1, MOB2, PDGFB, SETD2, CYC1, TMEM259, CDC42EP3, ASAH1, CTNNB1, NUFIP2, CACYBP, NOSIP, TMEM43, CYYR1, PLK2, PPP1R14B, SRSF5, TCP1, ACTN1, ZNF106, SPATS2L, PRDX4, CTSD, PRP4K, FKBP1A, TOPORS, CCDC12, DBI, DDX21, CFI, ATRAID, CNDP2, SPHK1, DYNC1H1, MYOF, TOB1, RAMP3, NME3, PRPF8, KLF6, NAMPT, PTPRE, OLFML2A, C1orf54, MARCKSL1, MEF2A, PPP1R2, TAP1, MMRN2, IFI44, SPTLC2, CD74, TIMM8B, CD99, CELF1, ATP5MK, PARP9, ST13, ZNF207, IRF7, SUN1, LMNA, THOC7, ANKRD28, WDFY1, CCNL1, SRGN, CLEC2B, RAPGEF5, PPCS, HAPSTR1, NOP58, RNASE1, BEX3, RELL1, HSPB1, PLAAT3, ZNF638, LAPTM4B, SELE, PSMA3, BGN, YPEL5, FYTTD1, XPO1, TANC1, IFIH1, EEF1G, IFITM3, TRAPPC4, LAMTOR2, ATP5F1C, LSM5, CD109, SDCBP, DAP, SAT1, SAMD9L, ATP5ME, HSPA2, MGST3, CAPN2, GAS6, MARCKS, DCAF7, SLC2A1, SLCO2A1, SNX17, RAB10, CERS2, KANK3, VAMP3, SCARB2, PHLDA1, BZW1, CCSER2, DPM3, ZFYVE21, HLA-DMA, FLYWCH2, UBE2E3, NQO1, U2SURP, STAB1, FGFR1, AHNAK, NR2F2, GOLM1, RYBP, TSPAN7, SEC61A1, PITPNC1, SMDT1, CWC25, ACVRL1, ATP5MG, HACD3, CCDC69, SOX4, PPIC, PPIB, COTL1, LIMS1, HPCAL1, BAG1, LEPROT, GGT5, PROCR, GJA1, ASS1, GIMAP8, GIMAP4, ZMAT2, ARHGAP18, FZD4, ATP2B1, FSCN1, NDUFA3, TRIB1, PODXL, TNFAIP2, SRP9, KDR, VMP1, TRIR, ORMDL1, OASL, ADAMTS1, PAK2, CTNND1, MACF1, CD320, IMP3, ZC3H12A, CSRNP1, WARS1, CMPK2, ARL4A, FAM110D, BNIP3L, H2AZ2, ERAP2, RAMP2, GANAB, TPRKB, GBP5, BOD1L1, DARS1, SQSTM1, YME1L1, DECR1, CTSL, SYNE2, FDPS, NPDC1, SAMD9, HLA-E, KCTD12, INSIG1, TIMP3, SRSF7, NAP1L4, ITPRID2, CYTH1, NOTCH4, ABHD17A, HSD17B10, POLR2I, ARF3, EGFL7, RER1, EVA1C, PLXNA2, CCDC50, DUSP5, KLF9, CMIP, TMEM18, SLC20A1, NDUFA8, EVL, ARL6IP5, IGFBP3, COPA, MCTP1, PDLIM1, PABPN1, CLEC3B, CD34, CTSC, THBS1, CYB5B, CYCS, ACTR3, PEBP1, SERPING1, NRP1, ADGRF5, FRMD4B, TAMALIN, ATL3, SPCS1, ANXA2, ADAM17, BST2, RBMS2, ZNFX1, YIF1A, SLC29A1, CST3, NUCB1, ZFP36L2, KIF1C, CD2AP, ENO1, SDHD, NR4A2, TUBB, APOLD1, BAZ1A, SPCS3, HSPA12B, ESYT2, MCAM, LMCD1, SNRPC, TNFAIP1, FRY, SELENOF, DPY30, GBP1
Column: mmc2.xlsx-Table_S10_B-gene

Paper: PMC12281385 (part 1 of 3)
